Source: Rummagene, which extracts columns of genes from supplementary tables. Genes are given as human symbols even where the study used another organism, and not in the table's order.

Genes (6): B4GALT5, FUT1, GAPDH, GMDS, MGAT4A, POFUT4
Column: atm-08-06-289.nxml--Primer-name

Paper: PMC7186709
